Paper: PMC3629138 (part 4 of 8)
Source: Rummagene, which extracts columns of genes from supplementary tables. Genes are given as human symbols even where the study used another organism, and not in the table's order.

Column: pone.0061975.s004.xls-DEG_T2-Ensembl_gene
Caption: transcripts downregulated. At T3 we observed a balance with 49% of downregulation (Table 1, **Table S3**)  Differentially Expressed Genes. (XLS)  Click here for additional data file
Genes (2181): AAAS, AARS1, ABCA6, ABCB4, ABCC2, ABCC3, ABCC4, ABCC5, ABCD3, ABHD10, ABHD11, ABHD15, ABHD17C, ABHD2, ABHD6, ABHD8, ABI2, ABL1, ABLIM1, ABRAXAS1, ABTB2, ACAA2, ACACB, ACAD8, ACADSB, ACAP2, ACER3, ACO1, ACOD1, ACOT7, ACOX3, ACP5, ACP6, ACSF2, ACSL1, ACSS2, ACTL6A, ACTR3B, ACVR1, ADA, ADAM10, ADAM15, ADAMDEC1, ADAMTS4, ADAT1, ADCK1, ADCK2, ADCY7, ADD3, ADGRB1, ADGRE1, ADHFE1, ADISSP, ADK, ADM, ADO, ADORA2A, ADPRH, ADRA1B, AFDN, AFF3, AFG1L, AGAP9, AGBL5, AGGF1, AGMO, AGO1, AGPAT1, AGPAT2, AGTPBP1, AHR, AIFM1, AIG1, AIM2, AK4, AKAP1, AKAP11, AKAP5, AKR7A2, AKT1S1, AKTIP, ALDH3A2, ALDH3B1, ALDH5A1, ALDH9A1, ALG1, ALG2, ALG3, ALG8, ALMS1, ALOX15, AMIGO2, AMPD3, ANAPC13, ANGPTL4, ANKH, ANKLE2, ANKRA2, ANKRD13C, ANKRD22, ANKRD36B, ANKRD36C, ANKRD42, ANKRD44, ANKRD45, ANLN, ANO10, ANP32A, ANP32B, ANXA3, AP1B1, AP1G2, AP1S1, AP2A2, AP2S1, AP4E1, APAF1, APBA1, APBB1IP, APMAP, APOA4, APOBEC3A, APOL1, APOL3, APOL6, APOOL, APPL2, AQP9, ARB2A, AREG, ARHGAP10, ARHGAP11A, ARHGAP17, ARHGAP18, ARHGAP19, ARHGAP21, ARHGAP26, ARHGAP35, ARHGEF1, ARHGEF12, ARHGEF3, ARHGEF40, ARHGEF6, ARHGEF9, ARID4A, ARL2, ARL3, ARL5A, ARMCX6, ARNT2, ARRDC1, ARRDC4, ARRDC5, ARV1, ASAH1, ASB13, ASH2L, ATAD2, ATE1, ATF6B, ATG4C, ATG9A, ATIC, ATM, ATOSA, ATP10B, ATP2A3, ATP5F1A, ATP5PO, ATP6V0A1, ATP8B4, ATPAF2, ATPSCKMT, ATRAID, ATXN1, AUH, AURKA, B3GALNT2, B3GLCT, B4GALT5, BAALC, BAIAP2, BANF1, BASP1, BATF, BBS2, BCAR3, BCKDHB, BCKDK, BCL2A1, BCL2L14, BCL3, BCL7A, BCL9, BCS1L, BDKRB2, BEX4, BHLHE22, BHLHE41, BICD2, BIN2, BIRC2, BIRC3, BKGD, BLNK, BLOC1S6, BLTP2, BLVRB, BMI1, BMP2K, BMP6, BNIP3, BORCS5, BPNT1, BPNT2, BRCC3, BRF1, BRI3BP, BRK1, BRPF1, BTBD3, BTK, C11orf21, C17orf58, C1QL2, C1QTNF1, C1S, C1orf162, C1orf21, C2CD2, C2CD5, C2orf66, C2orf92, C4B, C4orf50, C6orf136, C9orf78, CA12, CA5B, CAAP1, CABLES1, CACNA1D, CACUL1, CACYBP, CAD, CALCOCO1, CALHM2, CALM2, CALML4, CALU, CAMK1, CAMK1G, CAMK2D, CAMK2G, CAMKK1, CAMKMT, CAPRIN2, CARD9, CASD1, CASP2, CASP5, CASP6, CASP7, CASS4, CASZ1, CAT, CBFB, CBL, CBR1, CBX1, CBX3, CBX5, CCDC18, CCDC25, CCDC28A, CCDC6, CCDC69, CCDC91, CCDC92, CCL1, CCL19, CCL2, CCL20, CCL26, CCNA1, CCNB1IP1, CCNB2, CCNE1, CCNG1, CCNH, CCNY, CCR1, CCR7, CCSAP, CCSER1, CD180, CD1A, CD1C, CD1E, CD200R1, CD209, CD226, CD300E, CD33, CD38, CD4, CD48, CD70, CD80, CDC40, CDC42BPA, CDC42BPB, CDC45, CDCA4, CDCA7L, CDCP1, CDH2, CDIP1, CDIPT, CDK10, CDK19, CDK5, CDKL5, CDKN2A, CEBPA, CEMIP, CENPM, CENPN, CENPO, CEP192, CEP295NL, CEP41, CEP44, CEP57, CEP78, CEP85, CERK, CERS2, CFAP119, CFAP161, CFAP20, CFAP298, CFAP418, CFAP70, CFAP99, CFB, CGNL1, CH25H, CHCHD4, CHD1L, CHI3L1, CHID1, CHKA, CHP2, CHST14, CHST7, CIAO2A, CIBAR1, CIITA, CIPC, CKAP2, CKAP5, CKLF, CKS1B, CLCF1, CLCN5, CLDN16, CLDN17, CLDN4, CLEC10A, CLEC2B, CLEC2D, CLEC4A, CLEC4E, CLEC7A, CLEC9A, CLIP4, CLN6, CLN8, CLSTN1, CLTB, CMAS, CMIP, CMPK2, CMTM3, CMTM7, CNKSR3, CNNM3, CNNM4, CNOT7, CNPY3, CNTN4, COBLL1, COG2, COG4, COG5, COG8, COLGALT1, COMMD10, COMMD2, COMMD8, COPG2, COPS6, CORO1A, CORO1C, CORO2A, COTL1, COX11, COX15, COX5B, CPNE3, CPOX, CPPED1, CPSF1, CPXM1, CRABP2, CRAT, CRISPLD2, CROT, CRTAP, CRYL1, CRYZ, CRYZL1, CSF1R, CSF2, CSF3, CSGALNACT2, CSNK1E, CSNK2B, CSRP2, CSTPP1, CTDSPL, CTHRC1, CTNNAL1, CTNS, CTPS1, CTPS2, CTSC, CTSO, CTTNBP2, CUL4A, CUTC, CXCL1, CXCL10, CXCL11, CXCL2, CXCL3, CXCL8, CXCL9, CXCR1, CXCR5, CYB561D1, CYB5R1, CYB5R2, CYP27B1, CYP2R1, CYP4V2, CYP7B1, CYREN, CYRIA, CYSLTR1, CZIB, DAB2, DACT1, DAGLB, DALRD3, DAPP1, DBF4, DBT, DCAF12, DCAF16, DCBLD2, DCLRE1C, DCPH1, DCTN1, DCTPP1, DCUN1D4, DDIAS, DDIT4, DDX60, DDX60L, DEF8, DEFB1, DEFB130A, DEGS1, DENND10, DENND11, DENND1C, DENND4B, DENND4C, DENND5A, DEPTOR, DGKZ, DGLUCY, DHCR24, DHCR7, DHFR, DHRS9, DHX40, DHX58, DIAPH1, DIP2C, DIS3L, DLAT, DLG1, DLGAP4, DLL4, DMAC2, DNAH11, DNAI3, DNAJC11, DNAJC6, DNMT1, DOCK1, DOCK10, DOCK11, DOCK2, DOCK3, DOCK7, DOCK8, DOK1, DOK2, DOP1B, DPH6, DPY19L1, DPY19L3, DPY30, DPYS, DRAM1, DRAM2, DSN1, DTD1, DTL, DUOX1, DUSP10, DUSP18, DUSP23, DUSP5, DUSP7, DUT, DYNC2LI1, DYNLL1, DZIP3, EBAG9, EBI3, EBP, ECE1, ECH1, ECI2, EDN1, EEF1AKMT3, EEF2KMT, EEIG2, EFCAB11, EFCAB14, EGR2, EHD1, EHF, EHMT2, EIF2AK1, EIF2AK4, EIF2D, EIF2S3, EIF3K, EIF4EBP1, EIF4EBP2, EIF4G3, ELMO1, ELMOD2, ELOVL7, ELP1, ELP4, EMB, ENG, ENTPD1, ENTPD6, ENTREP1, EOGT, EPAS1, EPB41L2, EPHB6, EPN2, EPRS1, ERCC2, ERCC5, ERCC6, ERCC6L2, ERCC8, EREG, ERG28, ERI1, ERMP1, ESYT1, ETFRF1, ETS2, ETV3L, ETV7, EVI2A, EVI2B, EVI5, EVI5L, EVL, EXOC6, EXOSC2, EXOSC5, EXT1, EZH2, F13A1, F8, FAABTP, FAAP100, FADS1, FADS2, FAF1, FAH, FAHD2A, FAM110A, FAM111B, FAM131A, FAM186B, FAM199X, FAM20A, FAM219B, FAM78A, FAM8A1, FANCA, FANCC, FANCM, FAR1, FAR2, FBN2, FBP1, FBXL17, FBXL20, FBXO21, FBXO25, FBXO31, FBXO9, FBXW2, FBXW8, FCAMR, FCGR3A, FCHO1, FDFT1, FECH, FES, FEZ2, FFAR2, FFAR3, FFAR4, FGD4, FGD5, FGL2, FHL3, FIG4, FJX1, FKBP4, FKBP7, FKBP9, FLI1, FLNB, FN3KRP, FNDC3A, FNDC4, FOCAD, FOXN3, FOXQ1, FOXRED1, FOXRED2, FPR2, FPR3, FRAT2, FRG2B, FRMD3, FRMD4A, FRMD4B, FSCN1, FSD1L, FST, FTO, FXN, FXYD6, FXYD6-FXYD2, FYB1, FYN, FZD2, FZD3, G0S2, GABPB2, GADD45A, GALNT11, GALNT18, GALNT7, GANC, GAS2L1, GAS2L3, GASK1B, GATB, GBP1, GBP2, GBP4, GBP5, GBP6, GBP7, GCH1, GCKR, GCLC, GCNT1, GCNT4, GCOM1, GDE1, GDNF, GDPD5, GET1, GFOD1, GFPT2, GFRA2, GFUS, GGA2, GGTA1, GIT1, GJA4, GJB2, GLCE, GLG1, GLI3, GLRX2, GLRX5, GLUL, GMCL1, GMCL2, GMPR2, GMPS, GNAI2, GNAQ, GNG11, GNPDA1, GOLGA8N, GOLGA8O, GOLGA8Q, GOLGA8R, GOLM2, GORASP1, GOT1, GOT2, GP1BA, GPAA1, GPAT3, GPBP1, GPC3, GPC5, GPD1L, GPHN, GPHRB, GPR146, GPR153, GPR155, GPR157, GPR158, GPR160, GPR31, GPR34, GPR42, GPR84, GPRIN3, GPX3, GRAMD1A, GRAMD4, GRB10, GREB1L, GREM1, GRHPR, GRINA, GRK6, GSE1, GSN, GSTK1, GTF2A2, GTF3C2, GTF3C5, GTPBP1, GTPBP10, GTPBP8, GUCY1A1, GUCY1B1, GZF1, GZMB, H1-4, H2AC21, H2AC7, HACD2, HACD3, HACD4, HADH, HAPLN3, HAS1, HAS2, HAVCR2, HCCS, HCLS1, HDAC3, HDAC5, HDDC3, HEBP2, HELZ2, HENMT1, HERC1, HERC5, HERC6, HES4, HES6, HESX1, HGH1, HGSNAT, HHEX, HIPK2, HIVEP1, HIVEP2, HK2, HLA-DMB, HLA-DOB, HLTF, HMBS, HMGCR, HMGN2, HMOX2, HMSD, HNRNPUL1, HOMER2, HOOK3, HPSE, HRH1, HRH2, HRH4, HS3ST3B1, HSD17B11, HSD17B4, HSF2, HSPA8, HSPB1, HSPBAP1, HSPD1, HSPH1, HTT, HVCN1, HYAL2, HYCC1, IARS2, ICAM1, ICMT, ICOS, IDH1, IDH2, IDO1, IDO2, IFFO1, IFI27, IFI35, IFI44, IFI44L, IFIH1, IFIT1, IFIT2, IFIT3, IFIT5, IFITM1, IFITM3, IFNG, IFNGR1, IFNL1, IFNL2, IFT20, IFT27, IFT46, IFT52, IFTAP, IGFBP4, IGFBP6, IGSF1, IGSF6, IL10, IL12A, IL12B, IL13, IL13RA1, IL15, IL15RA, IL16, IL19, IL1A, IL1B, IL20, IL22, IL23A, IL27, IL27RA, IL2RA, IL36G, IL36RN, IL4I1, IL6, IL7R, IMPACT, INAFM2, INHBA, INIP, INO80E, INPP5B, INPP5D, INPPL1, INTS10, INTS4, INTS8, INTS9, IPO8, IRAG2, IRAK2, IRF1, IRF2BP2, IRF5, IRF7, IRF8, ISG15, ISG20, ISOC2, ITFG1, ITGA11, ITGA4, ITGA9, ITGAM, ITGB3BP, ITGB8, ITPK1, ITPKB, ITPRID2, ITPRIPL1, ITSN1, IVD, JAML, KAT2B, KATNAL1, KATNB1, KCNA3, KCNAB2, KCNJ2, KCNK6, KCTD7, KDM3B, KIAA0232, KIAA0513, KIAA0930, KIAA1143, KIAA1586, KIDINS220, KIF13A, KIF16B, KIF20A, KIF20B, KL, KLF5, KLHDC2, KLHDC3, KLHL18, KLHL24, KLHL3, KLHL36, KLHL42, KLHL7, KLHL8, KLRD1, KMT5A, KNOP1, KNTC1, KYNU, L3MBTL4, LACTB2, LAD1, LAMA3, LAMB3, LAMC2, LAMP3, LAMTOR1, LARS1, LBR, LDB1, LDLRAD3, LDLRAD4, LDLRAP1, LEPR, LEPROTL1, LETM1, LHFPL3, LHFPL6, LIF, LILRA5, LILRB1, LILRB2, LIMD2, LIMK1, LIMK2, LIMS3, LIMS4, LMBRD1, LMNB1, LNPEP, LNPK, LPCAT2, LPCAT3, LPCAT4, LPIN1, LRFN5, LRP12, LRRC27, LRRC8B, LRRIQ1, LRRK2, LSM2, LSM4, LSS, LTA, LTA4H, LTB4R, LTV1, LUM, LYRM2, LYSMD2, MACC1, MACROH2A1, MACROH2A2, MAD2L1, MAGED2, MALT1, MAMLD1, MAN1A2, MAN1B1, MAN1C1, MAN2A2, MANBA, MANEA, MAP1A, MAP1S, MAP2K5, MAP2K6, MAP3K13, MAP3K2, MAP3K3, MAP4K1, MAP4K2, MAP4K4, MAPK14, MAPK9, MAPKAP1, MAPKAPK3, MARCHF8, MARVELD1, MAS1, MAZ, MB21D2, MBNL2, MBNL3, MBTD1, MCM6, MCM7, MCOLN2, MCTP2, MEF2C, MEFV, MEN1, MERTK, MET, METAP1, METTL15, METTL5, MEX3B, MFF, MFHAS1, MFNG, MFSD1, MFSD2A, MFSD6, MGAM, MGAT4A, MGAT4B, MGAT5, MGME1, MGST2, MICAL2, MICALL1, MID1IP1, MID2, MIF4GD, MINPP1, MIOS, MIPEP, MIS18BP1, MKKS, MLEC, MMD, MMP1, MMP10, MMP3, MMP7, MMS22L, MOCS2, MOGS, MOSPD1, MOSPD2, MOV10, MPC1, MPPE1, MPRIP, MRGPRX3, MRM2, MRPL1, MRPL3, MRPL34, MRPL35, MRPL4, MRPL57, MRPS25, MRTFB, MS4A4A, MS4A4E, MS4A6A, MSH3, MSI2, MSRB2, MT1A, MTA1, MTARC1, MTFMT, MTFR2, MTHFD1, MTHFD1L, MTMR1, MTMR10, MTMR12, MTMR2, MTRF1, MUCL1, MX1, MX2, MYCBP, MYCL, MYLIP, MYO10, MYO1A, MYO1F, MYO1G, MYORG, MZT2B, N4BP2, N4BP2L1, NAA10, NAA16, NAA40, NAAA, NADK2, NAE1, NAGA, NAGPA, NAIP, NAMPT, NAPEPLD, NARS1, NARS2, NAV1, NBR1, NCAPD2, NCEH1, NCK2, NCKAP1L, NDC1, NDP, NDRG2, NDRG3, NDUFA5, NDUFA6, NDUFA8, NDUFAF6, NDUFB10, NDUFB5, NDUFS3, NDUFV1, NECTIN2, NEDD4L, NEK1, NEK9, NEURL3, NF2, NFATC3, NFKB1, NFKB2, NFKBIA, NFKBIZ, NFS1, NFXL1, NFYB, NHLRC1, NHLRC3, NHSL1, NIN, NINJ1, NIPA1, NIPAL2, NISCH, NKIRAS1, NLK, NLRC4, NLRC5, NLRP2, NMD3, NMNAT3, NNT, NOCT, NOD2, NOP53, NPAT, NPR1, NPRL2, NR4A3, NRG2, NRG4, NRP2, NRSN2, NSD1, NSDHL, NSL1, NSMCE2, NT5C3A, NT5DC1, NT5DC2, NT5E, NTMT1, NUAK1, NUAK2, NUDT21, NUDT22, NUDT4, NUDT6, NUP155, NUP37, NXN, NXPE3, NXPH1, OAS1, OAS2, OAS3, OASL, OAT, OCIAD1, ODC1, ONECUT2, OPN3, OPTN, OR10H5, OR2A12, OR52E4, OR56A5, OR5A2, OR6B3, OR7G3, ORC2, ORC4, ORC6, OSBPL11, OSBPL1A, OSGEP, OSR2, OTULINL, OVOL2, OXA1L, OXGR1, OXR1, P2RX4, P2RX7, P2RY11, P2RY14, P4HTM, PABIR1, PABIR2, PABPC4, PACS2, PAK1, PALD1, PALLD, PANK3, PANX1, PAPSS1, PAQR3, PARD3, PARN, PARP1, PARP14, PARP16, PARP8, PARVG, PBX3, PBX4, PCBD1, PCCB, PCDH9, PCDHB8, PCID2, PCMTD2, PCNX1, PCYOX1, PCYOX1L, PDCD4, PDE4B, PDE4DIP, PDGFA, PDGFC, PDGFRL, PDHB, PDK2, PDLIM2, PDPN, PDSS2, PDXK, PDZD11, PDZD8, PELI1, PELP1, PER3, PERP, PFKFB2, PFKFB3, PGM2, PGP, PGRMC2, PHACTR1, PHB1, PHETA1, PHF19, PHF3, PHF6, PHKB, PHKG2, PHLDB1, PHOSPHO1, PHTF2, PI3, PI4K2B, PI4KA, PIAS2, PIAS3, PICK1, PIGN, PIGS, PIGU, PIGX, PIGZ, PIK3AP1, PIK3C2A, PIK3CB, PIK3CD, PIK3CG, PIK3R1, PIK3R4, PIM1, PIM2, PINK1, PIP4K2A, PIP4K2C, PIP4P2, PKIB, PKIG, PLA1A, PLA2G15, PLAGL2, PLAT, PLAU, PLAUR, PLBD1, PLCB2, PLOD1, PLPBP, PLS3, PLSCR1, PLXDC2, PLXNC1, PLXND1, PMAIP1, PML, PMS1, PMS2, PNKD, PNPLA3, PNPLA6, PNPO, PNRC1, POFUT3, POGK, POLA1, POLA2, POLD1, POLE, POLE4, POLR1E, POLR2H, POLR3B, POPDC2, PPA1, PPARG, PPARGC1B, PPFIBP1, PPIH, PPIL2, PPIL3, PPIP5K1, PPIP5K2, PPM1F, PPM1K, PPM1L, PPM1M, PPP1CA, PPP1R26, PPP1R7, PPP2R5A, PPP2R5C, PPP2R5D, PPP3CC, PPP3R1, PPP5C, PRAME, PRCP, PREPL, PRICKLE3, PRKACA, PRKACB, PRKCA, PRKCB, PRKD3, PRKDC, PRKRA, PRMT9, PRODH, PROSER3, PRPF19, PRPS1, PRPS2, PRPSAP1, PRPSAP2, PRR11, PRXL2A, PRXL2B, PSD3, PSIP1, PSMG3, PTAFR, PTDSS1, PTER, PTGER3, PTGER4, PTGES2, PTGFRN, PTGIR, PTGS1, PTGS2, PTK2B, PTPA, PTPN18, PTPN4, PTPN9, PTPRE, PTPRO, PTRHD1, PTTG2, PTX3, PUS7L, PWWP3A, PXK, PXMP4, PXN, PYCARD, PYGB, PYGL, QARS1, QDPR, QPRT, QSER1, R3HDM1, RAB12, RAB15, RAB28, RAB29, RAB34, RAB3D, RAB3IP, RAB40C, RAB42, RAB4A, RABL2A, RABL6, RAD50, RALGAPA1, RANBP2, RANBP3L, RANBP6, RANGRF, RAP1A, RAP1GAP, RAP2C, RAPGEF2, RAPGEF5, RAPH1, RARA, RASA1, RASGRP1, RASL11A, RASSF1, RASSF7, RBBP7, RBL1, RBL2, RBMS2, RBPJ, RCBTB1, RCBTB2, RCHY1, RCN1, RCN2, RDX, RECQL, REEP4, REEP5, REL, RELL2, REPS2, RETREG1, RETREG2, RFC2, RFC3, RFC4, RFT1, RFX8, RGS1, RGS14, RGS16, RGS18, RGS19, RHBDF2, RHCG, RHOBTB2, RHOT1, RHOU, RIGI, RIMS2, RIN3, RIOK1, RIPK2, RIPOR1, RLIM, RMDN2, RMI2, RMND1, RNASE6, RND1, RNF125, RNF130, RNF141, RNF166, RNF213, RNF26, RNF5, RNPEP, RNPEPL1, ROGDI, RP9, RPA1, RPL29, RPL9, RPLP0, RPP25, RPP30, RPRD2, RPS6KA1, RRAGD, RRM1, RRP1B, RRS1, RSAD1, RSAD2, RSKR, RSRC1, RUFY4, RUMY4, RUVBL1, RXRA, RYK, S100A12, S100A8, S100A9, S100B, SACS, SAE1, SAMD1, SAMHD1, SANBR, SAR1A, SASH3, SAT1, SBNO2, SC5D, SCAI, SCAMP1, SCAMP2, SCD, SCG3, SCGB3A2, SCIMP, SCN3A, SCN9A, SCRN1, SDC4, SEPHS1, SEPTIN11, SEPTIN6, SEPTIN8, SERP1, SERPINA1, SERPINA9, SERPINB1, SERPINB2, SERPINB7, SERPINB9, SERPINE2, SERPINI1, SETBP1, SETD7, SFXN1, SFXN3, SFXN4, SFXN5, SGPP2, SH3BP1, SHCBP1, SHISA5, SHPK, SHTN1, SIAH2, SIGLEC14, SIGLEC7, SIK3, SIMC1, SINHCAF, SIPA1, SIRAL1, SIRPB2, SKA2, SKI, SKIC3, SKP2, SLAMF1, SLAMF7, SLAMF8, SLC12A4, SLC12A6, SLC16A10, SLC16A13, SLC16A6, SLC17A5, SLC17A9, SLC18A2, SLC19A1, SLC19A2, SLC1A2, SLC1A3, SLC1A5, SLC20A1, SLC22A1, SLC23A2, SLC25A1, SLC25A11, SLC25A16, SLC25A28, SLC25A29, SLC25A30, SLC25A37, SLC25A40, SLC25A43, SLC25A5, SLC26A4, SLC26A6, SLC26A9, SLC27A1, SLC27A3, SLC29A1, SLC29A3, SLC2A1, SLC2A6, SLC2A8, SLC2A9, SLC30A4, SLC35B4, SLC35C1, SLC35D1, SLC35D4, SLC36A1, SLC37A2, SLC37A4, SLC38A5, SLC38A6, SLC38A9, SLC39A10, SLC39A3, SLC39A6, SLC39A8, SLC46A1, SLC46A3, SLC47A1, SLC49A4, SLC4A7, SLC66A3, SLC6A12, SLC7A2, SLC7A5, SLC7A6, SLC7A8, SLC9A6, SLCO2B1, SLCO3A1, SLCO4A1, SLCO5A1, SLF2, SLFN11, SLPI, SMAD1, SMAD5, SMARCA2, SMARCAD1, SMARCC1, SMARCC2, SMARCD2, SMC2, SMG6, SMIM11, SMIM14, SMIM15, SMIM26, SMIM3, SMIM8, SMN1, SMNDC1, SMPD2, SMYD2, SNAI1, SNAP23, SNAP29, SNAPC2, SNN, SNRNP25, SNU13, SNX10, SNX13, SNX2, SNX24, SNX29, SNX30, SNX5, SNX8, SOAT1, SOCS2, SOCS3, SOCS5, SOX13, SOX5, SP110, SP140, SPAG5, SPAG9, SPAST, SPATA13, SPATA20, SPATS2, SPECC1, SPHK1, SPICE1, SPIDR, SPIN4, SPINK1, SPINT1, SPIRE1, SPN, SPOPL, SPR, SPRED1, SPRED2, SPRY2, SPRYD7, SPSB1, SPSB4, SPTAN1, SRBD1, SRC, SREBF1, SRPK2, SRR, SSBP4, SSH2, SSR3, SSRP1, SSTR2, SSUH2, ST13, ST14, ST3GAL5, ST6GAL1, ST6GAL2, ST6GALNAC4, ST8SIA6, STAC, STAC3, STAG3, STAM, STARD3, STARD5, STARD7, STAT2, STAT3, STAT4, STAT5A, STAU2, STEAP1, STIM2, STIP1, STK16, STK26, STK32C, STK39, STKLD1, STN1, STRADB, STRIP2, STX10, STX11, STX7, STXBP1, SUCLA2, SUCLG2, SUCNR1, SUFU, SULF2, SULT1A2, SUMF1, SYAP1, SYK, SYNJ1, SYNJ2BP, SYT11, SYT17, SYTL3, SYTL4, TAC3, TACC1, TACC3, TAF1, TAF1L, TANC2, TAP1, TAPT1, TARBP1, TARBP2, TAS2R20, TAS2R60, TASL, TASOR, TATDN2, TATDN3, TBC1D13, TBC1D14, TBC1D5, TBCD, TBCK, TCAF1, TCAIM, TCEAL8, TCF7L1, TCP11L1, TCTN3, TDP1, TDRD7, TDRKH, TEX2, TEX261, TEX264, TFB2M, TFCP2, TGFB1, TGFBI, TGFBR2, TGFBRAP1, THAP12, THAP6, THBS1, THEM4, THOC1, THOC3, THYN1, TIMELESS, TIMM13, TIMM21, TIMP1, TIPE2, TK2, TLN2, TLR3, TM6SF1, TM7SF3, TM9SF3, TMCC2, TMCC3, TMEM106B, TMEM117, TMEM130, TMEM135, TMEM141, TMEM143, TMEM147, TMEM171, TMEM175, TMEM183A, TMEM184B, TMEM200A, TMEM203, TMEM216, TMEM217, TMEM236, TMEM245, TMEM254, TMEM26, TMEM45B, TMEM54, TMEM63B, TMEM70, TMEM87B, TMEM9, TMEM94, TMEM97, TMIGD3, TMLHE, TMOD2, TMPO, TMT1A, TMX3, TNC, TNF, TNFAIP2, TNFAIP3, TNFAIP6, TNFRSF11A, TNFRSF1B, TNFRSF4, TNFRSF8, TNFRSF9, TNFSF10, TNFSF13, TNFSF15, TNFSF4, TNFSF8, TNFSF9, TNIP1, TNIP2, TNIP3, TNRC6B, TNS1, TOB1, TOE1, TOGARAM1, TOP1MT, TOP2B, TOPBP1, TOR2A, TOR3A, TP53, TP53I13, TP53INP1, TPCN1, TPST2, TRAF1, TRAF3IP2, TRAM2, TRAP1, TRAPPC2L, TRAPPC5, TRDN, TREM2, TRERF1, TRIB3, TRIM10, TRIM15, TRIM22, TRIM31, TRIM37, TRIM40, TRIM8, TRIP10, TRMT2B, TRPA1, TRUB1, TSLP, TSPAN15, TSPAN32, TSPAN6, TST, TTC13, TTC3, TTC5, TTC7A, TTC9C, TTLL1, TTLL12, TTLL4, TTYH2, TUBB2A, TUBG1, TUBGCP4, TULP4, TWF2, TXN2, TXNRD3, TYMS, TYW1, TYW3, UAP1L1, UBAC1, UBE2D4, UBE2Q2, UBE2W, UBE4B, UBL7, UCHL5, UCKL1, ULK3, ULK4, UMAD1, UMPS, UNC119, UNC5C, UNG, UQCC5, UQCR10, UQCRB, UQCRC1, UQCRHL, URAD, URI1, UROS, USP12, USP18, USP4, USP48, USP5, USP8, USP9Y, UTRN, UVRAG, VAMP8, VASH1, VAV1, VAV3, VCAN, VCL, VDAC3, VEGFA, VEGFC, VIPAS39, VPS13B, VPS26B, VPS36, VPS45, VSIR, VWA5A, VWA8, WARS1, WASHC1, WASHC2A, WASHC3, WASHC5, WBP11, WDFY2, WDFY4, WDHD1, WDPCP, WDR37, WDR91, WDTC1, WEE1, WFS1, WHR1, WIPI1, WIPI2, WNT10B, WRN, WTAP, WWP1, XAF1, XBP1, XIRP1, XPO7, XPOT, XPR1, XRCC1, XRN1, YAF2, YEATS4, YIPF1, YPEL2, YPEL4, YTHDC2, YWHAH, ZBED11, ZBTB1, ZBTB17, ZBTB32, ZBTB37, ZBTB4, ZBTB44, ZBTB7B, ZC3H12A, ZC3H14, ZC3H6, ZC3H8, ZC3HAV1, ZC3HAV1L, ZCCHC7, ZCCHC9, ZDHHC20, ZDHHC21, ZDHHC3, ZDHHC7, ZFAND1, ZFAND2B, ZFP36L2, ZFP64, ZFP69, ZFPM2, ZFYVE19, ZFYVE21, ZHX2, ZMAT3, ZMYM3, ZMYM6, ZMYND19, ZNF106, ZNF175, ZNF248, ZNF318, ZNF32, ZNF345, ZNF367, ZNF439, ZNF518A, ZNF528, ZNF544, ZNF559, ZNF564, ZNF57, ZNF584, ZNF589, ZNF611, ZNF630, ZNF641, ZNF652, ZNF664, ZNF682, ZNF704, ZNF736, ZNF740, ZNF768, ZNF805, ZNF808, ZNFX1, ZNHIT1, ZNRF1, ZSWIM7, ZWINT, ZXDC, ZYG11B, ZYX

Column: pone.0061975.s004.xls-DEG_T3-Symbol
Caption: transcripts downregulated. At T3 we observed a balance with 49% of downregulation (Table 1, **Table S3**)  Differentially Expressed Genes. (XLS)  Click here for additional data file
Genes (1477): A2M, AARD, AASS, ABAT, ABCA6, ABCB4, ABCC3, ABCD3, ABHD17C, ABHD2, ABHD6, ABI3, ABL1, ABLIM1, ABTB1, ABTB2, ACAP3, ACE, ACKR3, ACOD1, ACOT7, ACP5, ACSF2, ACSL4, ACVR1B, ADA, ADAM15, ADAMDEC1, ADAMTS4, ADAMTSL4, ADARB1, ADCK2, ADCY7, ADGRE1, ADGRG2, ADHFE1, ADISSP, ADM, ADO, ADORA1, ADORA2A, ADORA2B, ADORA3, AFF3, AFG1L, AGO1, AGPAT1, AIF1, AIG1, AIM2, AK4, AKAP11, AKAP12, ALDH3A2, ALDH3B1, ALDH5A1, ALG3, ALMS1, ALOX15, ALOX15B, ALOX5AP, AMIGO2, AMPD2, AMPD3, ANAPC13, ANAPC15, ANGPTL4, ANKH, ANKLE2, ANKRD1, ANKRD22, ANKRD42, ANLN, ANP32A, ANXA3, AOAH, AP1B1, AP2A2, AP2S1, APBB1IP, APBB2, APEH, APH1A, APOBEC3A, APOBEC3B, APOBEC3F, APOBEC3G, APOL1, APOL2, APOL3, APOL6, APOO, APPL2, AQP3, AQP9, ARAP2, ARFRP1, ARHGAP18, ARHGAP19, ARHGAP26, ARHGAP5, ARHGDIB, ARHGEF3, ARHGEF40, ARHGEF9, ARL4A, ARMH4, ARNT2, ARRDC3, ARRDC4, ARSJ, ARV1, ASAH1, ATAD2, ATG4C, ATM, ATP2A3, ATP2B1, ATP5MC3, ATP6AP1, ATP6AP2, ATP8B4, ATPSCKMT, AVEN, AZI2, B4GALT5, BAALC, BAIAP2, BASP1, BATF, BCAR3, BCL2A1, BCL2L14, BCL6, BCL9, BICD2, BIN1, BIRC2, BIRC3, BLTP2, BLVRB, BMAL2, BMF, BMP2, BMP6, BNC1, BNIP3, BRI3BP, BRIP1, BRPF1, BTG3, BTK, BTNL8, C10orf95, C11orf21, C11orf96, C12orf75, C17orf58, C17orf67, C1QA, C1QTNF1, C1R, C1S, C1orf162, C1orf21, C1orf54, C2CD2, C2orf66, C4orf46, C8orf48, C8orf76, C9orf153, CA11, CA12, CABCOCO1, CABLES1, CACNA1D, CALHM6, CAMK1, CAMK1G, CAMK2D, CAMK2G, CAMKK1, CAPNS2, CARD9, CASP7, CASS4, CASZ1, CAT, CATSPERB, CBL, CBX4, CCDC18, CCDC50, CCDC68, CCDC69, CCDC88A, CCL1, CCL13, CCL15, CCL19, CCL2, CCL20, CCL24, CCL26, CCL3L1, CCL4, CCL5, CCL8, CCNA1, CCNA2, CCNB2, CCND1, CCR1, CCR7, CCSAP, CCSER1, CD109, CD160, CD180, CD1A, CD1B, CD1C, CD1E, CD200, CD200R1, CD209, CD226, CD2AP, CD300E, CD33, CD36, CD38, CD4, CD52, CD80, CD82, CD9, CDC25C, CDC42EP2, CDCA7L, CDH2, CDH23, CDK16, CDK2AP1, CDK5, CDKN2A, CDYL2, CEACAM19, CEBPA, CECR2, CEMIP, CEMIP2, CENPM, CEP55, CERK, CES1, CFAP161, CFB, CFLAR, CGNL1, CH25H, CHAC1, CHCHD10, CHI3L1, CHI3L2, CHID1, CHKA, CHMP5, CHN2, CHRNA6, CHST7, CIBAR1, CIITA, CLCF1, CLCN5, CLEC10A, CLEC2D, CLEC4A, CLEC4E, CLEC7A, CLN6, CLTB, CLTC, CLU, CLYBL, CMKLR1, CMPK2, CMTM3, CMTM4, CNKSR3, CNP, CNPY3, CNR1, COBLL1, COL1A2, COL5A3, COLGALT1, CORO1A, COTL1, COX5B, COXFA4, COXFA4L3, CPB2, CPVL, CPXM1, CRABP1, CRABP2, CRACD, CRAT, CREB3L2, CREBRF, CRISPLD2, CRTAP, CRYL1, CSAG2, CSAG3, CSF1, CSF1R, CSF2, CSF3, CSK, CSNK2B, CSRP2, CSTA, CTAGE6, CTDSPL, CTH, CTHRC1, CTNNAL1, CTPS1, CTSC, CTSD, CTSW, CTTNBP2, CUTA, CXADR, CXCL1, CXCL10, CXCL11, CXCL13, CXCL3, CXCL5, CXCL8, CXCL9, CXCR1, CXCR4, CXCR5, CYB5R1, CYB5R2, CYFIP2, CYP27B1, CYP7B1, CYREN, CYRIA, CYSLTR1, DAGLA, DAGLB, DAPP1, DBF4, DCSTAMP, DDIAS, DDIT4, DDX60L, DEF8, DEFB1, DEFB4B, DENND1C, DENND4B, DENND4C, DENND5A, DEPTOR, DGLUCY, DHRS9, DHX58, DIP2C, DLC1, DLGAP4, DLL4, DNAI3, DNAJC6, DNMT1, DNMT3A, DNPH1, DOCK1, DOCK10, DOCK2, DOCK3, DOCK7, DOK2, DPP4, DPYS, DRAM1, DSC2, DTL, DUSP23, DUSP5, DUSP7, DYNLT1, EBF4, EBI3, ECE1, EDARADD, EDN1, EEF2K, EEFSEC, EEIG2, EEPD1, EGR2, EHD1, EHD2, EHF, EIF2AK2, EIF3K, EIF4EBP1, EIF4G3, ELFN1, ELMO1, ELMO2, ELOVL7, EMB, EMCN, ENPP4, EPB41L4A, EPHB6, ERCC2, ERCC6, EREG, ERO1B, ESRP1, ESYT1, ETS2, ETV5, ETV7, EVI2A, EVI2B, EVL, EXOSC5, EZH2, F13A1, F5, F8, FABP3, FAF1, FAH, FAIM2, FAM110A, FAM110C, FAM131A, FAM135A, FAM168B, FAM177A1, FAM20A, FAM78A, FANCA, FANCM, FAR2, FAS, FBN2, FBP1, FBXO32, FCAMR, FCER1A, FCER2, FCGR3A, FCGRT, FCHO1, FERMT2, FERMT3, FFAR2, FFAR3, FFAR4, FGD4, FGD5, FGL2, FHIP1A, FHL3, FHOD1, FJX1, FKBP7, FLI1, FN1, FOCAD, FOXQ1, FOXRED1, FOXRED2, FPR2, FPR3, FRMD4A, FRMD4B, FSCN1, FSD1L, FSTL3, FUCA1, FURIN, FXN, FXYD5, FXYD6, FYB1, FZD2, FZD3, FZD6, G0S2, GADD45A, GALNT1, GALNT11, GALNT18, GALNT4, GAS2L3, GAS7, GASK1B, GATM, GBP1, GBP2, GBP3, GBP4, GBP5, GBP7, GCH1, GCKR, GCLC, GCNT4, GCOM1, GCSAM, GFOD1, GFPT2, GFRA2, GGTA1, GIT1, GJA4, GJB2, GK, GLCE, GM2A, GMFG, GNA14, GNAQ, GNPDA1, GOLIM4, GPAA1, GPAT2, GPBAR1, GPC5, GPD1L, GPR146, GPR153, GPR155, GPR157, GPR20, GPR34, GPR35, GPR42, GPR84, GPRC5A, GPRIN3, GPT, GPX3, GRAMD1A, GRAMD1B, GRAMD2B, GRAMD4, GRB10, GREM1, GRK6, GRN, GSDME, GSTK1, GSTM2, GSTM4, GUCY1A1, GUCY1B1, GUSB, GYS1, GZF1, GZMB, H1-6, H2AC18, H2AC19, H2BC15, H3C11, H3C2, H4C1, H4C13, HACD2, HACD3, HACD4, HADH, HAPLN3, HCST, HDAC9, HDX, HERC1, HERC5, HERC6, HESX1, HEXB, HHEX, HIP1, HIVEP1, HIVEP2, HIVEP3, HK3, HLA-DMA, HLA-DMB, HLA-DOA, HLA-DOB, HLA-DPB1, HLA-DQB2, HMBS, HMGA1, HMSD, HOMER2, HORMAD1, HRH1, HS3ST3B1, HSH2D, HSPH1, HTRA4, HTT, HVCN1, HYAL2, HYCC1, ICAM1, ICMT, ICOS, ICOSLG, IDH1, IDO1, IDO2, IFI27, IFI35, IFI44, IFI44L, IFI6, IFIH1, IFIT1, IFIT2, IFIT3, IFIT5, IFITM1, IFITM3, IFNA5, IFNG, IFRD1, IFT27, IGFBP3, IGFBP4, IGFBP6, IGSF6, IL10, IL12A, IL12B, IL13, IL15, IL15RA, IL16, IL19, IL1A, IL1B, IL1R2, IL1RAP, IL20, IL22, IL22RA2, IL23A, IL24, IL27, IL27RA, IL2RA, IL31RA, IL32, IL33R, IL36G, IL36RN, IL3RA, IL6, INHBA, INPP4A, INPP5D, IPCEF1, IRAG2, IRAK2, IRF1, IRF2BP2, IRF5, IRF7, IRF8, ISG15, ISG20, ISLR, ISOC2, ISYNA1, ITGA1, ITGA11, ITGA9, ITGAM, ITGAV, ITGAX, ITGB2, ITGB5, ITGB7, ITGB8, ITPK1, ITPKB, ITPKC, ITPR3, ITPRIPL1, IVD, JAG1, JAK3, JAML, KAT2A, KCNAB2, KCNE3, KCNH7, KCNJ2, KCNK15, KCNK6, KCNQ3, KCTD7, KDM6A, KIAA0930, KIDINS220, KIF3B, KLF4, KLF5, KLHDC3, KLHL3, KPNA2, KREMEN1, L3MBTL4, LAD1, LAG3, LAMC2, LAMP3, LAMTOR1, LAPTM5, LBP, LDAF1, LDB2, LDLRAD3, LDLRAD4, LFNG, LGALS13, LHFPL6, LIF, LILRA5, LILRB2, LIMCH1, LIMD2, LIMK1, LIMK2, LIMS1, LIPG, LMCD1, LMNA, LMNB1, LONRF3, LOXL3, LPCAT2, LPCAT4, LPL, LRP1, LRP12, LRRC25, LRRK2, LSM4, LTA, LTB4R, LUM, LY6G5B, LY86, LY96, M1AP, MACROH2A2, MAFB, MAMLD1, MAN1C1, MAN2B1, MAP1S, MAP2K6, MAP3K13, MAP4K1, MAPKAPK3, MARCKS, MARVELD1, MAST4, MATK, MAZ, MBL2, MBNL3, MCOLN1, MCOLN2, MCTP2, MCUR1, MEFV, MEX3B, MFHAS1, MFNG, MFSD6, MGAT4A, MGAT4B, MGST2, MICALL1, MID2, MIF4GD, MKNK1, MLEC, MMP1, MMP10, MMP14, MMP19, MMP3, MMP7, MMP8, MMS22L, MOCS2, MOV10, MPC1, MRC1, MRC2, MRGPRX3, MRO, MRPS6, MRTFB, MS4A3, MS4A4E, MS4A6A, MT1A, MT1B, MT1F, MT1H, MT1HL1, MT1M, MT1X, MTARC1, MTFR2, MTHFD1, MTHFS, MTMR10, MTMR12, MUCL1, MX1, MX2, MYC, MYCBP, MYCL, MYLIP, MYO10, MYO15B, MYO1F, MYO5C, MYORG, N4BP1, N4BP2L1, NAAA, NABP1, NAGA, NAIP, NAMPT, NAV1, NBL1, NBN, NCAPD2, NCF2, NDP, NDRG1, NDRG2, NDUFV1, NECTIN2, NEDD4L, NEFH, NEK6, NETO2, NEURL3, NFKB1, NFKB2, NFKBIA, NFKBIZ, NFXL1, NINJ1, NIPAL1, NIPAL2, NISCH, NKAIN1, NLRC4, NLRC5, NNT, NOD2, NOS2, NPIPB3, NRG4, NRGN, NRP1, NSD2, NT5C3A, NT5DC2, NT5DC3, NT5E, NUAK1, NUAK2, NUB1, NUDT3, NUDT6, NUPR1, NXN, OAS1, OAS2, OASL, OAZ3, OGA, OLFML2B, OLFML3, OPTN, OR10H5, OR1G1, OR4A47, OR4D10, OR4L1, OR52B2, OSGIN1, OSMR, OTUD7B, OXA1L, OXCT1, OXGR1, P2RY11, P2RY14, PABPC4, PACS2, PAG1, PAK1, PALD1, PAM, PANX1, PAQR4, PARD3, PARVG, PBX3, PBX4, PCBD1, PCLAF, PCNX1, PCSK5, PCYOX1, PCYOX1L, PDE4B, PDE4D, PDE4DIP, PDGFRA, PDGFRL, PDK2, PDLIM2, PDLIM4, PDPN, PDSS2, PDXK, PEAK3, PEMT, PER3, PERP, PFKFB3, PFN2, PGA4, PGAP1, PGBD4, PGGHG, PHACTR1, PHB1, PHETA1, PHF11, PHF7, PHLDB1, PHLDB2, PHOSPHO1, PHTF2, PI3, PI4K2B, PIGP, PIK3CD, PIK3R6, PIM1, PKIB, PKIG, PLA1A, PLA2G15, PLAC8, PLAT, PLAU, PLBD1, PLCB2, PLCG2, PLOD2, PLOD3, PLPP3, PLSCR1, PLXDC2, PLXND1, PMAIP1, PML, PNKD, PNLIPRP3, PNPLA6, PNPO, PNRC1, POC1B, POC5, POLD1, POLE4, POLI, POLR2J2, PON2, POP7, PPA1, PPARGC1B, PPIL3, PPIP5K2, PPM1F, PPM1K, PPM1L, PPM1M, PPP3CA, PPP3CC, PPT1, PRAME, PRCP, PRF1, PRKACB, PRKCH, PRODH, PRPF8, PRPS1L1, PRR11, PRR5, PRRG4, PRSS22, PRXL2B, PSG4, PSME2, PTDSS1, PTGFRN, PTGS1, PTGS2, PTPN1, PTPN18, PTPN2, PTPN6, PTPN7, PTPRE, PTPRO, PTX3, PVR, PXK, PXMP4, PYCARD, PYGL, QPCT, QPRT, RAB12, RAB15, RAB21, RAB23, RAB29, RAB3IP, RAB4A, RAC2, RALGAPA1, RAP1GAP, RAPGEF2, RAPGEF5, RAPH1, RARA, RASL11A, RASSF2, RASSF7, RASSF8, RBPJ, RCN1, REEP4, RELL2, RENBP, REPS2, RETREG1, RFX6, RFX8, RGCC, RGL4, RGS1, RGS14, RGS16, RGS18, RGS19, RGS6, RHBDF2, RHCG, RHEBL1, RHOBTB1, RHOH, RHOU, RIGI, RIMBP3C, RIMS2, RIN3, RIPK2, RMDN2, RNASE1, RNASE6, RND1, RNF122, RNF125, RNF130, RNF133, RNF166, RNF19B, ROGDI, RPS8, RRAD, RRAGC, RRAS2, RRP1B, RSAD2, RSPO3, RUFY4, RXRA, RYBP, S100A12, S100A8, S100A9, S100B, S1PR1, S1PR2, SACS, SAMD9, SAMHD1, SAMSN1, SARDH, SASH3, SAT1, SCG3, SCGB1D4, SCIMP, SCIN, SCRN1, SDC2, SDIM1, SECTM1, SEMA4B, SEMA4C, SEMA6D, SEMG2, SERPINA1, SERPINB1, SERPINB10, SERPINB2, SERPINB3, SERPINB4, SERPINB7, SERPINB9, SERPINE2, SERPING1, SETBP1, SETD7, SFRP4, SGK1, SGPP2, SH2B3, SH3BGRL3, SH3BP1, SH3BP4, SH3PXD2A, SHCBP1, SHISA3, SHPK, SHTN1, SIDT2, SIGIRR, SIGLEC14, SIGLEC7, SIGLEC9, SIK3, SINHCAF, SIRPB2, SIRT4, SLAMF1, SLAMF7, SLAMF8, SLC12A4, SLC12A6, SLC12A9, SLC16A10, SLC16A6, SLC16A7, SLC17A9, SLC18A2, SLC19A1, SLC1A2, SLC22A1, SLC22A5, SLC23A2, SLC25A28, SLC25A37, SLC25A40, SLC25A5, SLC26A11, SLC26A4, SLC26A9, SLC27A1, SLC27A2, SLC27A3, SLC29A3, SLC2A1, SLC2A8, SLC2A9, SLC30A10, SLC30A4, SLC30A4-AS1, SLC30A8, SLC33A2, SLC35F3, SLC36A1, SLC37A2, SLC38A5, SLC38A6, SLC39A10, SLC39A8, SLC41A1, SLC46A1, SLC46A3, SLC47A1, SLC6A12, SLC7A2, SLC7A5, SLC7A8, SLC8A3, SLC9B2, SLCO2B1, SLCO5A1, SLFN11, SLPI, SMARCA1, SMCO2, SMIM11, SMIM20, SMIM3, SNAI1, SNAPC5, SNRNP25, SNX10, SNX29, SNX30, SNX5, SNX8, SOCS3, SOD2, SORT1, SOX5, SP100, SP110, SP140, SPAG5, SPATA13, SPATA20, SPHK1, SPN, SPOCK1, SPRED1, SPRY2, SPSB1, SRPK2, SSBP2, SSTR2, SSUH2, SSX7, ST14, ST3GAL4, ST3GAL5, ST6GAL1, ST8SIA1, ST8SIA6, STAB1, STAG3, STARD13, STARD3, STAT2, STAT3, STAT4, STAT5A, STAT5B, STEAP1, STEAP1B, STIM2, STK16, STK17A, STK3, STK32C, STK39, STOM, STRIP2, STX10, STX11, SUCNR1, SUFU, SULF2, SULT1A2, SYK, SYNE1, SYNJ1, SYNJ2, SYNM, SYPL2, SYT1, SYT17, SYTL3, SYTL4, TACC3, TAF9B, TAGLN, TAP1, TAP2, TARBP1, TARS3, TAS2R60, TBC1D14, TBL1X, TBXAS1, TCAF2, TDRD7, TET3, TEX30, TFPI, TGFB1, TGFBI, TGFBR2, TGFBRAP1, TGM3, THBS1, TIAM2, TIMP1, TIMP2, TIPE2, TJP1, TK2, TLCD3B, TLN2, TM4SF1, TM6SF1, TMC6, TMCC2, TMEM117, TMEM129, TMEM130, TMEM170B, TMEM171, TMEM175, TMEM200A, TMEM201, TMEM236, TMEM243, TMEM268, TMEM273, TMEM45B, TMEM54, TMEM63B, TMEM86A, TMOD1, TMT1A, TNC, TNFAIP1, TNFAIP2, TNFAIP3, TNFAIP6, TNFRSF10A, TNFRSF11A, TNFRSF11B, TNFRSF8, TNFRSF9, TNFSF10, TNFSF15, TNIP1, TNIP2, TNIP3, TOP6BL, TP53, TPCN1, TPST1, TPX2, TRAF1, TRAM2, TRANK1, TREM2, TREML1, TRERF1, TRIB2, TRIM15, TRIM22, TRIM25, TRIM40, TRIM69, TRIP10, TRIP13, TRPV1, TSLP, TSPAN32, TSPAN4, TSPAN6, TSPO, TTC13, TTC3, TTC7A, TTLL12, TTYH2, TTYH3, TULP4, TWSG1, TXNRD3, TYMS, UAP1, UBE2L6, UBE4B, UBL4A, UGT1A6, UHRF1, UMPS, UQCC5, UROS, USP11, USP12, USP18, USP27X, USP53, VASH1, VAT1, VAV3, VCAN, VCL, VEGFA, VEGFC, VEGFD, VPS13A, VPS45, VPS8, VWA5A, VWA8, WARS1, WDFY3, WDFY4, WDPCP, WDR91, WFS1, WHAMM, WTAP, XAF1, XRN1, YBX3, YWHAH, ZBED4, ZBTB1, ZBTB32, ZBTB7B, ZDHHC7, ZFP36L2, ZFP69, ZFPM2, ZHX2, ZMYM3, ZNF195, ZNF268, ZNF318, ZNF462, ZNF57, ZNF641, ZNF697, ZNF705A, ZNFX1, ZNRF1, ZWINT, ZYG11B
